Paper: PMC10943047
Gene lists read by software from the paper's tables and supplementary files (Rummagene). Names were converted to human gene symbols, whatever the organism studied; row order is not kept.

Column: mmc1.docx-1-Gene
Genes (19): BCL2 BAX CPT1A ACOX1 IL10 STING1 LDHA CXCL9 CD86 MRC1 ACLY GSDMD NLRP3 ACACA ARG1 PKM HK2 FASN PFKM
